Paper: PMC12020319
Source: Rummagene, which extracts columns of genes from supplementary tables. Genes are given as human symbols even where the study used another organism, and not in the table's order.

Column: 12891_2025_Article_8629.nxml-Table_1-gene
Genes (6): IL18, BGLAP, NLRP3, GAPDH, CASP1, GSDMD
